Paper: PMC10584694
Gene lists read by software from the paper's tables and supplementary files (Rummagene). Names were converted to human gene symbols, whatever the organism studied; row order is not kept.

Column: main.nxml--Unnamed_0
Caption: days after preservation at 5 °C in LR-3T-5D with or without 1000 mg/L AsA (**Table 1**)  Cell surface marker expression by hADSCs before preservation and 3 days after preservation in LR-3T-5D and LR-3T-5D-1000A at 5 °C. Values indicate the mean ± SD (n = 4). LR-3T-5D, lactated Ringer's solution with 3% trehalose and 5% dextran-40. LR-3T-5D-1000A, LR-3T-5D containing 1000 mg/L AsALR-3T-5DNegative markers for hADSCCD31CD34CD45HLA-DRPositive markers for hADSCCD73CD90CD105CD44
Genes (6): CD34, CD44, NT5E, PECAM1, PTPRC, THY1
